Source: Rummagene, which extracts columns of genes from supplementary tables. Genes are given as human symbols even where the study used another organism, and not in the table's order.

Genes (19): ATP7A, ATP7B, CDKN2A, DBT, DLAT, DLD, DLST, FDX1, GCSH, GLS, LIAS, LIPT1, LIPT2, MTF1, NFE2L2, NLRP3, PDHA1, PDHB, SLC31A1
Column: 12859_2022_5091_MOESM1_ESM.docx-0-Genes
Caption: Additional file 1. 19 cuproptosis-related lncRNAs, basic clinical data of LIHC patients in training set and test set, and the expression of 4 cuproptosis-related lncRNAs in the training set and test set in the model

Paper: PMC9811804
